Source: Rummagene, which extracts columns of genes from supplementary tables. Genes are given as human symbols even where the study used another organism, and not in the table's order.

Genes (14): PPP4C, PFDN4, UBXN4, GSPT1, PGLS, BPHL, NIF3L1, TIMM10, STK39, TPRG1L, CSE1L, STYXL1, GSN, NDUFB7
Column: biomolecules-13-00996.pdf-2-Unnamed_0

Paper: PMC10296210
